Paper: PMC7692499 (part 3 of 14)
Gene lists read by software from the paper's tables and supplementary files (Rummagene). Names were converted to human gene symbols, whatever the organism studied; row order is not kept.

Column: 41598_2020_77777_MOESM1_ESM.xlsx-Supplementary_Table_3-Unnamed_142
Caption: The 20**1**  Supplementary tables
Genes (28): MAPK9, CYCS, ARHGDIG, TYMS, PSMB2, RIPK2, VASP, EZH1, NUMA1, MAPK8IP2, RICTOR, CDCA2, DOCK9, MOV10, SMOC1, B4GALT2, BUB3, RER1, AAAS, CYBB, FSTL1, SLC25A28, SF3A3, CCR1, HR, L1CAM, PCLAF, FGF13

Column: 41598_2020_77777_MOESM1_ESM.xlsx-Supplementary_Table_3-Unnamed_143
Caption: The 20**1**  Supplementary tables
Genes (28): NUMA1, EVI5, KIF5C, ARHGDIG, CHI3L1, PTPN6, ABI1, PLAT, BMP2, ABCD3, AAAS, UROS, PES1, ATP6V1E1, VASP, SF3A3, GOT1, POLQ, PLK1, PPP1R8, CDKAL1, PSENEN, RICTOR, NEGR1, BUB3, EPB41, CAPZB, ATRX

Column: 41598_2020_77777_MOESM1_ESM.xlsx-Supplementary_Table_3-Unnamed_144
Caption: The 20**1**  Supplementary tables
Genes (28): NCOA7, NCSTN, DLG5, DBT, HDAC1, SMOC1, PEF1, IDI1, BCL2L2, LCAT, VASP, XRCC2, TLE3, TYRO3, HDAC5, ELOA, TMEM97, WDR37, RRM2, FSTL1, DLG4, YWHAB, TYMS, EVI5, HS3ST1, NLGN2, PES1, ABI1

Column: 41598_2020_77777_MOESM1_ESM.xlsx-Supplementary_Table_3-Unnamed_145
Caption: The 20**1**  Supplementary tables
Genes (38): HDAC5, FSTL1, PPP1R8, CLP1, ABI1, BUB3, GNAI3, PLAT, ABCD3, ARHGDIG, DOCK9, SF3A3, CDCA2, ELOA, BCL2L2, CYBB, DLG4, MDK, HS3ST1, LCAT, SERBP1, BMP2, CAPZB, RIPK2, TSPO, MOV10, PCLAF, DOP1A, B4GALT2, ITPK1, DBT, RBL1, NLGN2, STEAP3, KCNIP2, TP53, ETHE1, VASP

Column: 41598_2020_77777_MOESM1_ESM.xlsx-Supplementary_Table_3-Unnamed_146
Caption: The 20**1**  Supplementary tables
Genes (28): RAD54L, NUMA1, ARHGDIG, DOP1A, SGMS1, GNAI3, ATRX, UROS, MOV10, MRTO4, TMEM97, ABCD3, MTF2, AAAS, GOT1, TP53, ABI1, EPB41, ITPK1, IGFBP2, ELOA, EVI5, HDAC1, PES1, ATP6V1H, SDC1, HS3ST1, STAM

Column: 41598_2020_77777_MOESM1_ESM.xlsx-Supplementary_Table_3-Unnamed_147
Caption: The 20**1**  Supplementary tables
Genes (43): AAAS, PCNA, GOT1, ARHGDIG, TGFB1, ELOA, MADD, TLE3, CCR1, POLQ, DTL, KIF5C, HR, IGFBP2, YWHAB, BMP2, CDCA2, NFYC, HDAC5, NUMA1, HS3ST1, RRM2, UBE2I, POLR1D, CHI3L1, NCOA7, SERBP1, GABBR1, SF3A3, MRTO4, DLG4, GCNT2, WASF2, F2RL1, PLAT, GNAI3, L1CAM, ATP6V1H, PES1, RAD54L, RER1, CYBB, EVI5

Column: 41598_2020_77777_MOESM1_ESM.xlsx-Supplementary_Table_3-Unnamed_148
Caption: The 20**1**  Supplementary tables
Genes (28): TGFB1, TLX1, KIF3C, MTF2, ID4, FGF13, IDI1, KCNIP2, MRTO4, IGFBP2, PSENEN, WDR37, HKDC1, ATP6V0A1, UBE2I, PPP1R8, CCR1, SF3A3, ATP6V1E1, MOV10, ITPK1, CYCS, NCOA7, ELOA, GOT1, GCNT2, ABCD3, NLGN2

Column: 41598_2020_77777_MOESM1_ESM.xlsx-Supplementary_Table_3-Unnamed_149
Caption: The 20**1**  Supplementary tables
Genes (43): NCOA7, KCNIP2, PCLAF, SLC25A28, POLQ, ABCD3, POLR1D, RAD54L, PCNA, ABI1, CCR1, DBT, NLGN2, NEK2, YWHAB, PPP1R8, RER1, MDK, RICTOR, VASP, TLE3, TP53, GOT1, WASF2, BUB3, GCNT2, DOP1A, NEGR1, NUMA1, AAAS, ARHGDIG, HR, EVI5, RBL1, TMEM97, E2F7, XRCC2, GNAI3, GABRA3, IDI1, HS3ST1, ITPK1, CDKAL1

Column: 41598_2020_77777_MOESM1_ESM.xlsx-Supplementary_Table_3-Unnamed_150
Caption: The 20**1**  Supplementary tables
Genes (28): CHI3L1, TP53, CDCA2, ITPK1, MRTO4, NLGN2, SGMS1, BCL2L2, ASPM, KCNIP2, SF3A3, AKR1A1, DTL, DLG5, ABCD3, NUMA1, TMEM97, DLG4, RICTOR, FSTL1, VASP, ATP6V0A1, SPRY4, AAAS, NEGR1, DOCK9, ATP6V1H, SRXN1

Column: 41598_2020_77777_MOESM1_ESM.xlsx-Supplementary_Table_3-Unnamed_151
Caption: The 20**1**  Supplementary tables
Genes (53): TP53, IGFBP2, DLG4, DTL, FSTL1, PES1, HKDC1, F2RL1, NEGR1, EPB41, TMEM97, WASF2, SHC3, MRTO4, HS3ST1, EVI5, CDKAL1, CYCS, FGF13, L1CAM, GOT1, KIF5C, AKR1A1, NLGN2, DTNB, CHI3L1, RICTOR, BCL10, RIPK2, YWHAB, HDAC5, PLK1, RER1, AURKB, CCNE1, TYMS, ATP6V1E1, CYBB, CAPZB, RRM2, POLR1D, B4GALT2, DOCK9, BUB3, STAM, NOTCH2, UROS, IDI1, LCAT, SMOC1, PLAT, GABBR1, ARHGDIG

Column: 41598_2020_77777_MOESM1_ESM.xlsx-Supplementary_Table_3-Unnamed_152
Caption: The 20**1**  Supplementary tables
Genes (33): PTPN6, BCL10, PLAT, RAD54L, HKDC1, NLGN2, CLP1, IGFBP2, CHI3L1, ATP6V1E1, MDH1, TUBGCP2, TGFB1, SNAP91, ABCD3, DST, AAAS, PPP1R8, AURKA, BUB3, GCNT2, TP53, PCLAF, COL3A1, GNAI3, STAM, MRTO4, CYCS, SCP2, ATRX, NFYC, KCNIP2, ABI1

Column: 41598_2020_77777_MOESM1_ESM.xlsx-Supplementary_Table_3-Unnamed_153
Caption: The 20**1**  Supplementary tables
Genes (38): CYBB, ABCB9, PLAT, HDAC5, CDKAL1, DBT, TSPO, MRTO4, ETHE1, DOCK9, GUCY1A1, WDR37, HS3ST1, DOP1A, CCR1, TLE3, GNAI3, NUMA1, CENPA, ATP6V1E1, ELOA, TMEM97, GABBR1, L1CAM, PCLAF, BUB3, IGFBP2, IDI1, NEK2, ITPK1, TGFB1, DTL, SMC4, PES1, TP53, NLGN2, MDH1, SLC25A28

Column: 41598_2020_77777_MOESM1_ESM.xlsx-Supplementary_Table_3-Unnamed_154
Caption: The 20**1**  Supplementary tables
Genes (43): CYBB, KCNIP2, ATRX, PSMB2, L1CAM, UBE2I, GABBR1, CHEK1, ARHGDIG, NUMA1, LCAT, XRCC2, VASP, PCLAF, BUB3, TMEM97, CDCA2, NEGR1, DTNB, RIPK2, SGMS1, RAD54L, B4GALT2, EPB41, SRXN1, AURKA, BCL2L2, ITPK1, AAAS, ATP6V0A1, TGFB1, HDAC1, BCL10, DST, NEK2, SLC25A28, SERTAD3, GOT1, DBT, ABCB9, CCNB2, SPRY4, CAPZB

Column: 41598_2020_77777_MOESM1_ESM.xlsx-Supplementary_Table_3-Unnamed_155
Caption: The 20**1**  Supplementary tables
Genes (43): DLG4, CLP1, BMP2, TYMS, HKDC1, SF3A3, NUMA1, DOCK9, RBP1, PSMB2, GNAI3, STAM, DST, RABEP1, BCL10, EPB41, EVI5, SHC3, RBL1, PLAT, RER1, GABBR1, PCLAF, SERTAD3, HDAC1, DNAJC12, RAD54L, SERBP1, VASP, CCNB2, FSTL1, ABI1, DLG5, SRXN1, YWHAB, PCNA, TLE3, L1CAM, MAPK9, BUB3, LCAT, NCOA7, NOTCH2

Column: 41598_2020_77777_MOESM1_ESM.xlsx-Supplementary_Table_3-Unnamed_156
Caption: The 20**1**  Supplementary tables
Genes (38): DBT, ETHE1, F2RL1, BCL10, CYCS, FGF13, WDR37, GABBR1, SERTAD3, ATP6V1E1, SLC25A28, TMEM97, ATRX, DTL, CCR1, RAD54L, DOP1A, SDC1, PES1, CYBB, GNAI3, POLQ, RICTOR, CAPZB, DST, RIPK2, POLR1D, BUB3, HKDC1, SCP2, DOCK9, IDI1, ATP6V0A1, FSTL1, TP53, SPRY4, HDAC5, UROS

Column: 41598_2020_77777_MOESM1_ESM.xlsx-Supplementary_Table_3-Unnamed_157
Caption: The 20**1**  Supplementary tables
Genes (43): ID4, DLG4, ATP6V0A1, PES1, GNAI3, SLC25A28, HR, TGFB1, IDI1, POLQ, CYBB, PLAT, ABCD3, RIT1, MDK, CDKAL1, GOT1, PSMB2, CLP1, TYMS, CYCS, ITPK1, DOCK9, DNAJC12, NUMA1, TLE3, DST, HKDC1, PPP1R8, POLR1D, MOV10, SMOC1, GUCY1A1, HK2, HEY1, TP53, BCL2L2, KCNIP2, PCLAF, L1CAM, SERTAD3, PCNA, ARHGDIG

Column: 41598_2020_77777_MOESM1_ESM.xlsx-Supplementary_Table_3-Unnamed_158
Caption: The 20**1**  Supplementary tables
Genes (58): COL3A1, RIPK2, DST, CCR1, ELOA, SHC3, SCP2, SMOC1, KIF18A, HMMR, POLR1D, HYCC2, ITPK1, FOXM1, E2F7, MDK, AKR1A1, BIRC5, GABBR1, PCLAF, BCL2L2, MDH1, PPP1R8, B4GALT2, TUBGCP2, ARHGDIG, UROS, TYMS, HDAC1, SERTAD3, DTL, RAD54L, NLGN2, GNAI3, VASP, ATRX, ID4, L1CAM, CDK4, DLG4, AAAS, SDC1, WASF2, KIF5C, ATP6V0A1, TP53, HEY1, RER1, DBT, NDUFB8, NEGR1, CAPZB, TYRO3, PSENEN, EVI5, TLE3, STEAP3, SGMS1

Column: 41598_2020_77777_MOESM1_ESM.xlsx-Supplementary_Table_3-Unnamed_159
Caption: The 20**1**  Supplementary tables
Genes (28): TMEM97, SERTAD3, POLQ, PLK1, CYCS, ABI1, PLAT, SF3A3, GUCY1A1, PTPN6, BUB3, FSTL1, GABBR1, TP53, CHI3L1, NUMA1, SHC3, GNAI3, DTL, ITPK1, IGFBP2, PES1, BCL2L2, DLG4, DST, KIF5C, RAD54L, FGF13

Column: 41598_2020_77777_MOESM1_ESM.xlsx-Supplementary_Table_3-Unnamed_160
Caption: The 20**1**  Supplementary tables
Genes (53): NCSTN, SMOC1, BUB3, RIPK2, IGFBP2, SMC4, HS3ST1, BCL2L2, PLAT, EZH1, SERBP1, EVI5, XRCC2, SGMS1, ABCD3, HKDC1, CDKAL1, KCNIP2, NLGN2, TLX1, SRXN1, GNAI3, F2RL1, NEGR1, GUCY1A1, RAD54L, PLK1, CCR1, NOTCH2, DNAJC12, SERTAD3, CHI3L1, PPP1R8, VASP, NFYC, GOT1, CYCS, MOV10, POLQ, DOCK9, DST, FOXM1, SF3A3, TYRO3, LCAT, DLG5, L1CAM, HDAC5, PSENEN, MTF2, TYMS, AAAS, RBL1

Column: 41598_2020_77777_MOESM1_ESM.xlsx-Supplementary_Table_3-Unnamed_161
Caption: The 20**1**  Supplementary tables
Genes (28): ELOA, AAAS, CDCA2, NLGN2, F2RL1, YWHAB, CCR1, SCP2, POLQ, NEGR1, STAM, TUBB, GABBR1, IGFBP2, CDC6, TYMS, GNAI3, B4GALT2, CYCS, MAPK8IP2, SMOC1, HDAC1, TMEM97, DOCK9, PES1, MTF2, AKR1A1, PPP1R8

Column: 41598_2020_77777_MOESM1_ESM.xlsx-Supplementary_Table_3-Unnamed_162
Caption: The 20**1**  Supplementary tables
Genes (33): SCP2, MAPK8IP2, HDAC5, CYCS, RAD54L, MRTO4, HR, DOCK9, SMOC1, ABCD3, TGFB1, AKR1A1, SRXN1, CAPZB, FGF13, ASPM, CYBB, BUB3, GABBR1, ITPK1, GOT1, DLG5, CDCA2, NLGN2, SLC25A28, HDAC1, PEF1, NCOA7, AURKA, NCSTN, DBT, MTF2, ATP6V1E1

Column: 41598_2020_77777_MOESM1_ESM.xlsx-Supplementary_Table_3-Unnamed_163
Caption: The 20**1**  Supplementary tables
Genes (38): ABCD3, RICTOR, SLC25A28, MOV10, ATRX, L1CAM, RABEP1, NLGN2, TLX1, DOP1A, TYRO3, TP53, HR, AAAS, ABI1, VASP, MTF2, GOT1, RAD54L, EPB41, ITPK1, NDUFB8, XRCC2, HK2, NCSTN, CCR1, PES1, HDAC5, HDAC1, CYCS, SHC3, DOCK9, BUB3, SRXN1, SPRY4, ATP6V1E1, B4GALT2, MRTO4

Column: 41598_2020_77777_MOESM1_ESM.xlsx-Supplementary_Table_3-Unnamed_164
Caption: The 20**1**  Supplementary tables
Genes (48): NUMA1, GABBR1, POLQ, BCL2L2, YWHAB, ATP6V1E1, CAPZB, AURKA, ITPK1, HK2, HKDC1, PSMB2, DOCK9, VASP, CCR1, TMEM97, CDKAL1, TLE3, HDAC5, AKT2, IGFBP2, ABI1, ATRX, CHI3L1, DTL, SGMS1, ID4, L1CAM, FSTL1, AAAS, CENPA, RICTOR, HR, TP53, CDCA2, FGF13, RAD54L, GOT1, ETHE1, UROS, NFYC, EPB41, PPP1R8, GNAI3, DLG5, AKR1A1, PES1, HDAC1

Column: 41598_2020_77777_MOESM1_ESM.xlsx-Supplementary_Table_3-Unnamed_165
Caption: The 20**1**  Supplementary tables
Genes (33): COL3A1, ID4, GOT1, CHI3L1, ATP6V1H, ATP6V0A1, NUMA1, TMEM97, PPP1R8, IGFBP2, NCOA7, TLE3, CDKAL1, RAD54L, HK2, HS3ST1, SNAP91, DOP1A, PES1, DOCK9, SGMS1, HKDC1, AAAS, GABBR1, MRTO4, SF3A3, ABCD3, KCNIP2, PLAT, CYCS, VASP, BCL10, PSMB2

Column: 41598_2020_77777_MOESM1_ESM.xlsx-Supplementary_Table_3-Unnamed_166
Caption: The 20**1**  Supplementary tables
Genes (43): TYMS, NLGN2, ATP6V1E1, AAAS, RBL1, BMP2, HDAC5, RAD54L, ABCD3, DLG5, RIPK2, CENPA, PCLAF, SMC4, VASP, SF3A3, GCNT2, STAM, EVI5, ABI1, DBT, CYBB, FGF13, PTTG1, ATP6V0A1, TMEM97, CAPZB, TLE3, ARHGDIG, FSTL1, UBE2I, RICTOR, PPP1R8, TUBGCP2, CHEK1, WDR37, GNAI3, KCNIP2, XRCC2, ETHE1, ITPK1, ID4, TP53

Column: 41598_2020_77777_MOESM1_ESM.xlsx-Supplementary_Table_3-Unnamed_167
Caption: The 20**1**  Supplementary tables
Genes (28): MRTO4, GABBR1, CXCR4, NLGN2, GOT1, YWHAB, SMC4, NEGR1, DLG4, NCOA7, FSTL1, CYBB, ELOA, EPB41, MDK, DBT, ABI1, PES1, STAM, ABCD3, ATRX, WASF2, TP53, WDR37, XRCC2, SMOC1, DLG5, TMEM97

Column: 41598_2020_77777_MOESM1_ESM.xlsx-Supplementary_Table_3-Unnamed_168
Caption: The 20**1**  Supplementary tables
Genes (58): HDAC1, IGFBP2, NUMA1, EPB41, RABEP1, YWHAB, PPP1R8, ABI1, PES1, ATP6V1E1, POLR1D, POSTN, RAD54L, GCNT2, SF3A3, UROS, PSENEN, RER1, NDUFB8, PEF1, XRCC2, DBT, CCNB2, MDK, PTPN6, STEAP3, SCP2, NCOA7, ARHGDIG, PSMB2, CDCA2, GOT1, CHI3L1, VASP, FGF13, KCNIP2, PCNA, BUB3, CAPZB, HKDC1, SMC4, NEK2, PLAT, AKR1A1, BMP2, DOCK9, DLG4, ELOA, SHC3, WDR37, TSPO, DTL, NEGR1, HK2, TUBGCP2, ID4, SMOC1, PCLAF

Column: 41598_2020_77777_MOESM1_ESM.xlsx-Supplementary_Table_3-Unnamed_169
Caption: The 20**1**  Supplementary tables
Genes (28): ATP6V1E1, ABCD3, DLG4, LCAT, CHI3L1, PLAT, PABPC4, SMOC1, DBT, KCNIP2, NLGN2, GOT1, B4GALT2, SF3A3, PCLAF, ABI1, NCSTN, GNAI3, SLC25A28, TP53, ATRX, FGF13, ID4, SGMS1, TGFB1, DLG5, NCOA7, RAD54L

Column: 41598_2020_77777_MOESM1_ESM.xlsx-Supplementary_Table_3-Unnamed_170
Caption: The 20**1**  Supplementary tables
Genes (43): HK2, H2AX, GABBR1, PCLAF, NUMA1, PES1, F2RL1, EVI5, BCL10, SF3A3, PLAT, CHEK1, AURKB, AAAS, ABCB9, TMEM97, KCNIP2, IGFBP2, MOV10, PTPN6, POLR1D, RAD54L, RBL1, SERTAD3, NLGN2, BUB3, DLG5, HR, SMOC1, XRCC2, CDCA2, NOTCH2, DST, PSMB2, ELOA, AKR1A1, ITPK1, GCNT2, CHI3L1, DTNB, TUBGCP2, HYCC2, SGMS1

Column: 41598_2020_77777_MOESM1_ESM.xlsx-Supplementary_Table_3-Unnamed_171
Caption: The 20**1**  Supplementary tables
Genes (48): POLQ, MDH1, LCAT, RICTOR, GNAI3, DST, KIF18A, HKDC1, XRCC2, PSMB2, CLP1, FSTL1, KCNIP2, HK2, ATP6V0A1, PLAT, AAAS, COL3A1, ABCD3, VASP, UROS, EPB41, SERTAD3, MDK, CHEK1, CYCS, NCOA7, SGMS1, B4GALT2, CDCA2, BCL10, ATP6V1E1, PCNA, TMEM97, PABPC4, NEGR1, BCL2L2, PPP1R8, ID4, HDAC1, RAD54L, SPRY4, RIPK2, ATRX, HR, DLG5, DTL, WDR37

Column: 41598_2020_77777_MOESM1_ESM.xlsx-Supplementary_Table_3-Unnamed_172
Caption: The 20**1**  Supplementary tables
Genes (33): GNAI3, CYBB, NLGN2, L1CAM, MOV10, ARHGDIG, PES1, DLG5, CDCA2, WDR37, BCL2L2, CCNB2, ABCD3, ABI1, PTTG1, SMC4, PPP1R8, EPB41, MRTO4, AAAS, NCOA7, TMEM97, DOCK9, GABBR1, SMOC1, RIPK2, FGF13, BUB3, FSTL1, CCR1, NUMA1, ATRX, DBT

Column: 41598_2020_77777_MOESM1_ESM.xlsx-Supplementary_Table_3-Unnamed_173
Caption: The 20**1**  Supplementary tables
Genes (33): SGMS1, AAAS, SERTAD3, PTPN6, MTF2, DOCK9, HS3ST1, MOV10, CYCS, WDR37, DBT, MRTO4, GOT1, IGFBP2, SERBP1, SMC4, BCL10, PPP1R8, RAD54L, EVI5, ITPK1, RER1, VASP, PES1, HR, CAPZB, HDAC5, MAPK8IP2, NLGN2, AKR1A1, CLP1, FSTL1, ATP6V1H

Column: 41598_2020_77777_MOESM1_ESM.xlsx-Supplementary_Table_3-Unnamed_174
Caption: The 20**1**  Supplementary tables
Genes (28): DLG5, TMEM97, ATRX, L1CAM, PES1, ARHGDIG, GNAI3, STAM, FOXM1, NCOA7, CHEK1, BUB3, GABBR1, SMC4, IGFBP2, PPP1R8, DST, RAD54L, VASP, SGMS1, SERTAD3, GOT1, DOCK9, ELOA, PCLAF, YWHAB, UROS, NUMA1

Column: 41598_2020_77777_MOESM1_ESM.xlsx-Supplementary_Table_3-Unnamed_175
Caption: The 20**1**  Supplementary tables
Genes (43): WASF2, TGFB1, GABBR1, CCR1, FSTL1, NCOA7, B4GALT2, SLC25A28, EPB41, EVI5, ID4, SPRY4, HK2, DBT, AAAS, ATP6V1H, BCL10, ATP6V0A1, GOT1, NDUFB8, TYRO3, KCNIP2, PES1, SRXN1, STAM, SHC3, CDC6, DLG5, HS3ST1, DOCK9, SF3A3, RIPK2, SERTAD3, BMP2, PCLAF, NEGR1, UBE2I, PPP1R8, MOV10, KIF5C, CYCS, ITPK1, NUMA1

Column: 41598_2020_77777_MOESM1_ESM.xlsx-Supplementary_Table_3-Unnamed_176
Caption: The 20**1**  Supplementary tables
Genes (33): SMOC1, DLG5, FSTL1, SERTAD3, TUBGCP2, SCP2, AURKA, TLE3, NCOA7, DLG4, KCNIP2, NUMA1, RAD54L, HR, EVI5, FGF13, HS3ST1, DOCK9, HKDC1, GCNT2, ATP6V1H, SF3A3, HK2, PSMB2, DBT, PCLAF, TP53, YWHAB, POLR1D, PLAT, MAPK9, PES1, ELOA

Column: 41598_2020_77777_MOESM1_ESM.xlsx-Supplementary_Table_3-Unnamed_177
Caption: The 20**1**  Supplementary tables
Genes (48): EPB41, LCAT, BUB3, DBT, E2F7, SLC25A28, BMP2, PCLAF, ARHGDIG, UROS, NDUFB8, KCNIP2, HK2, SERTAD3, TRIB1, RIPK2, PLAT, DOCK9, KIF5C, MRTO4, MTF2, POLR1D, L1CAM, NLGN2, MADD, SDC1, SF3A3, PCNA, VASP, PLK1, IDI1, TMEM97, EVI5, PES1, FSTL1, ABI1, ID4, PPP1R8, WDR37, ATP6V1E1, HS3ST1, CHEK1, TSPO, CHI3L1, SHC3, HR, GOT1, RBL1

Column: 41598_2020_77777_MOESM1_ESM.xlsx-Supplementary_Table_3-Unnamed_178
Caption: The 20**1**  Supplementary tables
Genes (38): NCOA7, DOCK9, RER1, NUMA1, VASP, DLG4, DNAJC12, CAPZB, STEAP3, SERTAD3, ETHE1, ITPK1, TLE3, TAF12, SLC25A28, HYCC2, IGFBP2, TMEM97, CYBB, FGF13, B4GALT2, NFYC, UBE2I, PLAT, POLQ, ATP6V1H, RAD54L, TP53, COL3A1, CHEK1, HKDC1, ABCD3, ID4, TYMS, ATP6V1E1, DTL, STAM, CDCA2

Column: 41598_2020_77777_MOESM1_ESM.xlsx-Supplementary_Table_3-Unnamed_179
Caption: The 20**1**  Supplementary tables
Genes (48): FGF13, SF3A3, CCR1, NEK2, TOP2A, NEGR1, F2RL1, BCL10, ID4, CDKAL1, BIRC5, HR, ABI1, DOCK9, DLG5, AAAS, L1CAM, GNAI3, BMP2, TAF12, IGFBP2, CDCA2, DST, NLGN2, ETHE1, ASPM, COL3A1, TYRO3, HDAC1, GABBR1, RBP1, RER1, MDH1, TP53, UBE2I, NUMA1, CAPZB, RICTOR, DBT, EPB41, SPRY4, KIF3C, MAPK9, DAP, MRTO4, B4GALT2, SERTAD3, CCNB2

Column: 41598_2020_77777_MOESM1_ESM.xlsx-Supplementary_Table_3-Unnamed_180
Caption: The 20**1**  Supplementary tables
Genes (43): GABBR1, PES1, HKDC1, PTPN6, DBT, SMOC1, PSMB2, ARHGDIG, IGFBP2, PEF1, TSPO, NEGR1, STEAP3, ELOA, HS3ST1, ID4, CCR1, TAF12, BUB3, GNAI3, DTL, GOT1, YWHAB, TP53, CHEK1, PLK1, WDR37, POLQ, HDAC5, DLG4, CDCA2, NCOA7, ATRX, DLG5, NFYC, SCP2, SGMS1, TMEM97, VASP, L1CAM, TLE3, UROS, ABCD3

Column: 41598_2020_77777_MOESM1_ESM.xlsx-Supplementary_Table_3-Unnamed_181
Caption: The 20**1**  Supplementary tables
Genes (48): GNAI3, SF3A3, NEK2, WASF2, DTL, SLC25A28, SERTAD3, IGFBP2, XRCC2, DAP, DLG4, CHEK1, ATRX, DOP1A, MRTO4, PLAT, AAAS, POLQ, PSMB2, RRM2, NCOA7, ATP6V1H, ABCD3, SGMS1, HKDC1, HDAC1, NUMA1, TP53, TGFB1, DST, SCP2, AURKB, NFYC, PCLAF, NOTCH2, FGF13, GABBR1, BCL10, CCR1, TYMS, TUBGCP2, TMEM97, GCNT2, TLE3, PES1, ATP6V1E1, NEGR1, CLP1

Column: 41598_2020_77777_MOESM1_ESM.xlsx-Supplementary_Table_3-Unnamed_182
Caption: The 20**1**  Supplementary tables
Genes (33): ABI1, SHC3, DLG5, UROS, LCAT, GOT1, ID4, ABCD3, BUB3, CYCS, FGF13, B4GALT2, ELOA, TP53, FSTL1, NUMA1, RABEP1, DTL, DBT, SERTAD3, SGMS1, MDK, PPP1R8, BCL2L2, WDR37, DLG4, DOCK9, KCNIP2, TMEM97, POLQ, TGFB1, ATP6V0A1, HR

Column: 41598_2020_77777_MOESM1_ESM.xlsx-Supplementary_Table_3-Unnamed_183
Caption: The 20**1**  Supplementary tables
Genes (33): CHI3L1, L1CAM, LCAT, MRTO4, ABI1, HR, FGF13, GOT1, ATRX, NLGN2, DLG5, SF3A3, ELOA, B4GALT2, DBT, NUMA1, RER1, CDCA2, DTNB, SRXN1, AAAS, PPP1R8, TLX1, YWHAB, KCNIP2, SMOC1, EPB41, SGMS1, DOCK9, TGFB1, TOP2A, CYBB, ATP6V1E1

Column: 41598_2020_77777_MOESM1_ESM.xlsx-Supplementary_Table_3-Unnamed_184
Caption: The 20**1**  Supplementary tables
Genes (38): NUMA1, UBE2I, CHI3L1, IDI1, GNAI3, L1CAM, DBT, TLX1, HDAC1, PES1, KIF3C, SGMS1, CYCS, NEGR1, B4GALT2, ITPK1, HKDC1, POLQ, HMMR, ELOA, RAD54L, TMEM97, PLAT, GABBR1, CYBB, NCOA7, VASP, CCNB2, MRTO4, IGFBP2, DTL, BCL2L2, TYRO3, DLG5, CDCA2, H2AX, ATP6V1E1, ABCD3

Column: 41598_2020_77777_MOESM1_ESM.xlsx-Supplementary_Table_3-Unnamed_185
Caption: The 20**1**  Supplementary tables
Genes (48): GNAI3, TP53, TUBGCP2, MDK, RAD54L, BCL10, RER1, POLQ, HK2, GABBR1, WDR37, DTNB, E2F7, ARHGDIG, TLE3, L1CAM, CCR1, PCLAF, DLG5, SRXN1, SCP2, PLK1, TMEM97, ELOA, SNAP91, ID4, B4GALT2, NOTCH2, BUB3, HEY1, TYRO3, ATRX, DOCK9, GCNT2, SMC4, KCNIP2, LCAT, CDCA2, MOV10, TYMS, UBE2I, PLAT, CAPZB, CHEK1, SHC3, DST, SGMS1, MTF2

Column: 41598_2020_77777_MOESM1_ESM.xlsx-Supplementary_Table_3-Unnamed_186
Caption: The 20**1**  Supplementary tables
Genes (38): ATP6V1E1, SMOC1, ARHGDIG, ASPM, CAPZB, TYMS, SMC4, MRTO4, TP53, NLGN2, CHEK1, CYBB, BCL10, CCNB2, ABCD3, SGMS1, SNAP91, GOT1, CYCS, ABCB9, NFYC, CDCA2, PPP1R8, HDAC1, AAAS, VASP, PLAT, UBE2I, HR, GABBR1, DTNB, RRM2, SF3A3, NOTCH2, KCNIP2, DLG4, DOCK9, HK2

Column: 41598_2020_77777_MOESM1_ESM.xlsx-Supplementary_Table_3-Unnamed_187
Caption: The 20**1**  Supplementary tables
Genes (38): DBT, TP53, TLE3, MRTO4, AURKA, H2AX, HEY1, HMMR, L1CAM, DNAJC12, NDUFB8, SMC4, BCL2L2, ELOA, CCR1, TYMS, EVI5, NCOA7, GNAI3, HK2, KCNIP2, SLC25A28, HR, NUMA1, ABI1, POLQ, KIF5C, F2RL1, CDKAL1, RAD54L, CHEK1, NLGN2, MTF2, ITPK1, AKR1A1, CAPZB, SF3A3, IDI1

Column: 41598_2020_77777_MOESM1_ESM.xlsx-Supplementary_Table_3-Unnamed_188
Caption: The 20**1**  Supplementary tables
Genes (33): KCNIP2, BMP2, TLE3, BCL2L2, VASP, STAM, RAD54L, BUB3, SERTAD3, ATP6V1E1, IGFBP2, SMOC1, GABBR1, STEAP3, GUCY1A1, TP53, PES1, GCNT2, RBL1, ITPK1, GOT1, MOV10, ID4, ARHGDIG, PCLAF, UBE2I, GNAI3, HDAC1, ABI1, NOTCH2, NUMA1, ELOA, PSMB2

Column: 41598_2020_77777_MOESM1_ESM.xlsx-Supplementary_Table_3-Unnamed_189
Caption: The 20**1**  Supplementary tables
Genes (48): RICTOR, CCR1, KIF5C, SCP2, IDI1, PTPN6, TMEM97, HR, PES1, RER1, B4GALT2, ABI1, TLX1, GCNT2, TUBB, CHEK1, PCLAF, NDUFB8, YWHAB, ID4, PTTG1, FSTL1, TP53, RABEP1, NUMA1, NCOA7, UROS, ELOA, DLG4, SERBP1, GABBR1, E2F7, POLQ, EPB41, NOTCH2, STAM, NEGR1, WASF2, SLC25A28, PSMB2, AAAS, ARHGDIG, HDAC1, COL3A1, PLAT, CYCS, SHC3, ATP6V1E1

Column: 41598_2020_77777_MOESM1_ESM.xlsx-Supplementary_Table_3-Unnamed_190
Caption: The 20**1**  Supplementary tables
Genes (33): CCR1, NUMA1, DTL, DLG5, MTF2, AAAS, AURKB, CAPZB, XRCC2, RICTOR, IGFBP2, ABCD3, HS3ST1, PTTG1, NCOA7, ATP6V1H, WDR37, HDAC1, MRTO4, FGF13, PPP1R8, TUBGCP2, FOXM1, TMEM97, TGFB1, BIRC5, RAD54L, IDI1, SLC25A28, ATP6V0A1, SMC4, TLE3, GOT1

Column: 41598_2020_77777_MOESM1_ESM.xlsx-Supplementary_Table_3-Unnamed_191
Caption: The 20**1**  Supplementary tables
Genes (28): SLC25A28, NCOA7, CDCA2, B4GALT2, PLAT, ETHE1, E2F7, ATRX, SF3A3, ATP6V0A1, TP53, AAAS, FSTL1, FGF13, PES1, XRCC2, HK2, TUBGCP2, TYMS, ITPK1, DBT, NDUFB8, PPP1R8, DST, BCL2L2, GOT1, ATP6V1H, KCNIP2

Column: 41598_2020_77777_MOESM1_ESM.xlsx-Supplementary_Table_3-Unnamed_192
Caption: The 20**1**  Supplementary tables
Genes (48): MDH1, HR, NUMA1, DNAJC12, TLE3, RICTOR, DOCK9, AKR1A1, HS3ST1, DLG4, L1CAM, SDC1, SERTAD3, FGF13, CAPZB, GABBR1, HKDC1, PES1, RABEP1, ITPK1, CHEK1, FSTL1, CDCA2, ATP6V1E1, PSENEN, DOP1A, WDR37, HK2, DST, SPRY4, RBL1, AAAS, ARHGDIG, TMEM97, TSPO, PPP1R8, SRXN1, ABCD3, BCL2L2, RBP1, PSMB2, PEF1, SCP2, RER1, TP53, ATRX, DBT, XRCC2

Column: 41598_2020_77777_MOESM1_ESM.xlsx-Supplementary_Table_3-Unnamed_193
Caption: The 20**1**  Supplementary tables
Genes (33): CLP1, BCL10, ITPK1, IGFBP2, NCOA7, VASP, SGMS1, SERTAD3, PPP1R8, EPB41, GNAI3, SF3A3, PLAT, GABBR1, TYMS, ELOA, DST, CCR1, KIF3C, FSTL1, ATRX, CDCA2, B4GALT2, DLG5, HDAC1, TMEM97, SLC25A28, HDAC5, DLG4, ATP6V0A1, XRCC2, BCL2L2, DTL

Column: 41598_2020_77777_MOESM1_ESM.xlsx-Supplementary_Table_3-Unnamed_194
Caption: The 20**1**  Supplementary tables
Genes (28): B4GALT2, GNAI3, HR, PCLAF, IDI1, DLG5, E2F7, XRCC2, FGF13, KCNIP2, MDK, BUB3, MRTO4, NCOA7, TMEM97, ITPK1, WDR37, POLQ, HKDC1, ID4, SDC1, DLG4, FSTL1, AAAS, NUMA1, GOT1, CYBB, PPP1R8

Column: 41598_2020_77777_MOESM1_ESM.xlsx-Supplementary_Table_3-Unnamed_195
Caption: The 20**1**  Supplementary tables
Genes (43): NDUFB8, SLC25A28, AKR1A1, CDC6, TGFB1, HKDC1, PSMB2, NOTCH2, MRTO4, TP53, RICTOR, SNAP91, CDKAL1, DLG4, ID4, POLQ, CCR1, TYMS, STAM, HR, NUMA1, SMOC1, GPR132, CDCA2, HMMR, NFYC, WASF2, MAPK9, PPP1R8, NCOA7, SERBP1, SGMS1, GOT1, HDAC5, AAAS, CYBB, GNAI3, ATP6V0A1, BIRC5, B4GALT2, DLG5, TUBGCP2, GABBR1

Column: 41598_2020_77777_MOESM1_ESM.xlsx-Supplementary_Table_3-Unnamed_196
Caption: The 20**1**  Supplementary tables
Genes (33): IGFBP2, POLR1D, RER1, CDKAL1, KIF5C, ARHGDIG, RICTOR, TP53, SRXN1, KCNIP2, IDI1, AAAS, SHC3, DLG4, CYCS, PES1, L1CAM, DLG5, HDAC1, CHI3L1, RABEP1, DOCK9, SLC25A28, CAPZB, NOTCH2, ITPK1, GABBR1, BCL2L2, ID4, B4GALT2, TMEM97, RAD54L, SMC4

Column: 41598_2020_77777_MOESM1_ESM.xlsx-Supplementary_Table_3-Unnamed_197
Caption: The 20**1**  Supplementary tables
Genes (28): SGMS1, KIF3C, ITPK1, CDCA2, ELOA, YWHAB, CLP1, CYBB, HYCC2, TMEM97, B4GALT2, KCNIP2, GNAI3, SRXN1, SLC25A28, BCL2L2, DTL, FGF13, CYCS, SCP2, DBT, CCNB2, PES1, RABEP1, ATRX, STAM, IGFBP2, SF3A3

Column: 41598_2020_77777_MOESM1_ESM.xlsx-Supplementary_Table_3-Unnamed_198
Caption: The 20**1**  Supplementary tables
Genes (38): SPRY4, CCNB2, IDI1, EPB41, DOCK9, NLGN2, HDAC1, TUBGCP2, L1CAM, TYMS, HS3ST1, TMEM97, MAPK9, NDUFB8, LCAT, TSPO, DBT, BUB3, SERTAD3, SMOC1, RER1, BCL2L2, TGFB1, VASP, MDK, SF3A3, TP53, NEGR1, EVI5, RBL1, HR, UROS, ATRX, SRXN1, KCNIP2, GCNT2, GNAI3, RICTOR

Column: 41598_2020_77777_MOESM1_ESM.xlsx-Supplementary_Table_3-Unnamed_199
Caption: The 20**1**  Supplementary tables
Genes (33): DOCK9, ABI1, CYCS, KCNIP2, PPP1R8, ABCD3, SPRY4, L1CAM, DST, AAAS, MRTO4, ATP6V1E1, SRXN1, RRM2, HK2, SNAP91, ABCB9, PLAT, CAPZB, CDCA2, SGMS1, RAD54L, CCR1, VASP, GNAI3, HDAC1, ID4, HKDC1, PES1, ITPK1, ELOA, CHI3L1, MOV10

Column: 41598_2020_77777_MOESM1_ESM.xlsx-Supplementary_Table_3-Unnamed_200
Caption: The 20**1**  Supplementary tables
Genes (38): MOV10, MDK, CAPZB, NCSTN, PCLAF, TP53, PLAT, MTF2, HYCC2, SERTAD3, ATP6V1E1, DLG5, FGF13, PEF1, AAAS, CYBB, E2F7, B4GALT2, CDCA2, HDAC5, NLGN2, BUB3, GNAI3, ETHE1, VASP, SDC1, SF3A3, ABI1, CHI3L1, SLC25A28, HK2, MRTO4, BCL2L2, DBT, DLG4, DTNB, DOCK9, PES1

Column: 41598_2020_77777_MOESM1_ESM.xlsx-Supplementary_Table_3-Unnamed_201
Caption: The 20**1**  Supplementary tables
Genes (33): HR, CYBB, HYCC2, AKR1A1, PES1, ELOA, NLGN2, TYRO3, EZH1, TP53, F2RL1, ABCD3, SMC4, EVI5, RICTOR, DTL, CHEK1, NFYC, PLAT, UBE2I, IGFBP2, GNAI3, DTNB, TLE3, SERTAD3, FGF13, VASP, MAPK8IP2, MOV10, ATRX, B4GALT2, NUMA1, ITPK1

Column: 41598_2020_77777_MOESM1_ESM.xlsx-Supplementary_Table_3-Unnamed_202
Caption: The 20**1**  Supplementary tables
Genes (53): POLQ, CLP1, TYMS, TUBB, RICTOR, DST, AKR1A1, DLG4, CHI3L1, SHC3, BMP2, TLE3, HR, SF3A3, HDAC1, GPR132, CAPZB, SRXN1, UBE2I, ATP6V1H, HK2, AKT2, WDR37, CDCA2, RRM2, MAPK9, HKDC1, ID4, KCNIP2, FSTL1, ATRX, PSMB2, CDC6, DLG5, NLGN2, RAD54L, TYRO3, B4GALT2, RIPK2, RBL1, PCLAF, TGFB1, LCAT, AAAS, NFYC, ITPK1, DTNB, DBT, RER1, CDK4, GNAI3, ARHGDIG, DOCK9

Column: 41598_2020_77777_MOESM1_ESM.xlsx-Supplementary_Table_3-Unnamed_203
Caption: The 20**1**  Supplementary tables
Genes (28): UROS, NEGR1, ABI1, DOCK9, POLQ, HMMR, EVI5, GABBR1, TYMS, NCOA7, HYCC2, AAAS, AKR1A1, CDCA2, BMP2, SGMS1, ATRX, TUBB, PES1, DLG5, AURKA, ABCD3, BCL2L2, NOTCH2, ITPK1, ELOA, NDUFB8, PPP1R8

Column: 41598_2020_77777_MOESM1_ESM.xlsx-Supplementary_Table_3-Unnamed_204
Caption: The 20**1**  Supplementary tables
Genes (33): H2AX, SCP2, BUB3, ABCD3, B4GALT2, UROS, RIT1, CDCA2, SGMS1, NUMA1, TMEM97, FGF13, TYMS, CCR1, DBT, TP53, TGFB1, IGFBP2, NCOA7, KIF5C, SLC25A28, L1CAM, SRXN1, MTF2, VASP, LCAT, EPB41, ARHGDIG, GOT1, DNAJC12, PPP1R8, SMOC1, MOV10

Column: 41598_2020_77777_MOESM1_ESM.xlsx-Supplementary_Table_3-Unnamed_205
Caption: The 20**1**  Supplementary tables
Genes (33): FGF13, NOTCH2, CCR1, SMC4, SRXN1, HDAC1, GOT1, RIT1, NLGN2, TGFB1, TLX1, SERTAD3, HDAC5, B4GALT2, RBL1, AURKA, TP53, SF3A3, RAD54L, GABBR1, CDCA2, MTF2, ITPK1, DST, DOP1A, COL3A1, DLG4, NUMA1, MRTO4, TYRO3, DBT, MDK, F2RL1

Column: 41598_2020_77777_MOESM1_ESM.xlsx-Supplementary_Table_3-Unnamed_206
Caption: The 20**1**  Supplementary tables
Genes (33): TLX1, HKDC1, PCLAF, ATP6V1E1, TYMS, SF3A3, HR, HDAC1, CLP1, CYBB, B4GALT2, PCNA, ABCD3, ATRX, DST, SERTAD3, TUBGCP2, CYCS, MDH1, ELOA, GABBR1, NEGR1, COL3A1, NUMA1, NFYC, RICTOR, NLGN2, HDAC5, DOCK9, PSMB2, DLG4, FGF13, PES1

Column: 41598_2020_77777_MOESM1_ESM.xlsx-Supplementary_Table_3-Unnamed_207
Caption: The 20**1**  Supplementary tables
Genes (38): LCAT, KCNN1, CDKAL1, DOP1A, HDAC5, SLC25A28, DOCK9, EPB41, SMOC1, FGF13, HEY1, SHC3, NFYC, FSTL1, DTNB, DBT, PLK1, TP53, NLGN2, GABBR1, TGFB1, SCP2, GOT1, POLQ, SMC4, SRXN1, CYBB, CCNB2, E2F7, KCNIP2, PLAT, CLP1, ABCD3, VASP, EVI5, MRTO4, RAD54L, B4GALT2

Column: 41598_2020_77777_MOESM1_ESM.xlsx-Supplementary_Table_3-Unnamed_208
Caption: The 20**1**  Supplementary tables
Genes (33): SERBP1, ARHGDIG, BUB3, ABCD3, RIPK2, DLG4, GABBR1, CYCS, PCLAF, ATRX, SLC25A28, LCAT, NCOA7, WDR37, NUMA1, ABCB9, SF3A3, FSTL1, CDCA2, PLAT, DBT, DOCK9, KCNIP2, CYBB, SGMS1, AAAS, XRCC2, CAPZB, SRXN1, SMOC1, NCSTN, CCR1, ID4

Column: 41598_2020_77777_MOESM1_ESM.xlsx-Supplementary_Table_3-Unnamed_209
Caption: The 20**1**  Supplementary tables
Genes (38): RAD54L, NDUFB8, ITPK1, CAPZB, SMC4, DOP1A, GNAI3, ATP6V1H, BCL2L2, CYBB, TSPO, STEAP3, GCNT2, BUB3, IGFBP2, PSMB2, SERTAD3, TYMS, TYRO3, CDCA2, FSTL1, HDAC1, DBT, EPB41, ATP6V1E1, ABCD3, CDC6, DLG5, TP53, TMEM97, PES1, RBL1, NCOA7, CYCS, NUMA1, TUBB, DLG4, PEF1

Column: 41598_2020_77777_MOESM1_ESM.xlsx-Supplementary_Table_3-Unnamed_210
Caption: The 20**1**  Supplementary tables
Genes (33): L1CAM, HDAC1, ELOA, PES1, ATP6V1H, B4GALT2, F2RL1, MOV10, HS3ST1, SDC1, HDAC5, CYBB, ABI1, SMOC1, FGF13, TGFB1, DLG4, NOTCH2, VASP, ID4, DOP1A, RRM2, PPP1R8, ITPK1, HKDC1, CAPZB, GCNT2, TP53, PLAT, DOCK9, RAD54L, YWHAB, HR

Column: 41598_2020_77777_MOESM1_ESM.xlsx-Supplementary_Table_3-Unnamed_211
Caption: The 20**1**  Supplementary tables
Genes (38): SERTAD3, ATRX, TYMS, PSMB2, B4GALT2, CCR1, WDR37, DST, POLQ, DOCK9, ID4, HK2, LCAT, SGMS1, SHC3, MAPK9, F2RL1, HR, DBT, WASF2, SMOC1, AAAS, SPRY4, RIPK2, GABBR1, HKDC1, DLG4, ATP6V1H, NUMA1, CHEK1, XRCC2, ELOA, E2F7, GUCY1A1, CYCS, MDK, AURKA, MADD

Column: 41598_2020_77777_MOESM1_ESM.xlsx-Supplementary_Table_3-Unnamed_212
Caption: The 20**1**  Supplementary tables
Genes (38): ID4, DBT, PPP1R8, DTL, ABCD3, DST, FGF13, HKDC1, ITPK1, L1CAM, WDR37, CDCA2, POLQ, SPRY4, PLAT, NOTCH2, FSTL1, CDC6, RAD54L, RBL1, ELOA, CCR1, UROS, GNAI3, TLE3, RABEP1, H2AX, GCNT2, XRCC2, NCOA7, NEGR1, NUMA1, PSMB2, POSTN, DLG5, TP53, E2F7, PSENEN

Column: 41598_2020_77777_MOESM1_ESM.xlsx-Supplementary_Table_3-Unnamed_213
Caption: The 20**1**  Supplementary tables
Genes (33): RICTOR, TMEM97, MRTO4, NLGN2, GCNT2, CYCS, BUB3, PES1, NDUFB8, DTL, XRCC2, ABCD3, SERTAD3, VASP, PPP1R8, MAPK8IP2, HDAC1, SLC25A28, EVI5, DLG5, PLAT, EZH1, RAD54L, ATP6V1H, IGFBP2, DTNB, ID4, B4GALT2, L1CAM, ELOA, SMC4, GOT1, RER1

Column: 41598_2020_77777_MOESM1_ESM.xlsx-Supplementary_Table_3-Unnamed_214
Caption: The 20**1**  Supplementary tables
Genes (48): RBL1, IGFBP2, TMEM97, FSTL1, BUB3, KIF5C, CCNB2, NUMA1, TSPO, DBT, MOV10, CCR1, NCOA7, HR, ABI1, B4GALT2, ARHGDIG, SHC3, VASP, HDAC5, ATRX, NEGR1, GOT1, PLAT, HDAC1, HKDC1, PLK1, EPB41, L1CAM, AAAS, TYMS, STAM, BCL2L2, SF3A3, DTL, MRTO4, ID4, SRXN1, DST, IDI1, YWHAB, CDCA2, GNAI3, WDR37, XRCC2, UROS, SERTAD3, RICTOR
